Paper: PMC11046942
Source: Rummagene, which extracts columns of genes from supplementary tables. Genes are given as human symbols even where the study used another organism, and not in the table's order.

Column: 12920_2024_1876_MOESM3_ESM.xlsx-Sheet1-Significantly_differentially_expressed_genes
Genes (299): ABHD6, UTP4, BEND3, BMS1, PRKCSH, CLEC11A, PLD2, DYNC2I2, UBL3, ILF2, RPUSD3, ALDH6A1, CPAP, EIF3A, NUTF2, TXLNA, MANF, ADGRA3, IFT122, CDCA7L, LCMT1, MLEC, PLD1, EFTUD2, GCDH, HDGF, NDUFS5, ITPKA, B4GALT2, ITSN2, CALR, REL, NUCB2, TNFAIP2, DESI1, RPN1, CPNE8, ZSCAN25, CD300A, IFT22, RABEPK, PPM1M, CLCN3, IRF2, ESR1, APOL2, SLC49A3, CPEB3, PPIB, MEF2C, HLA-F, DDOST, AKAP13, EIF3B, SAMD8, LETM1, HYAL3, VNN1, HSPA5, GNB1L, SRPRB, CASP1, TRPS1, DDX60L, NUP107, ZNF318, MAP3K14, NDFIP1, NRBP1, RXRA, ZBTB38, POLE3, MAP3K3, AVEN, BMAL1, IFT56, LPO, EXT2, UCK2, SBF2, WT1, SYNE1, SH3BP2, RPGRIP1L, SRC, HLA-E, MPO, COPS3, TTLL5, CD37, RPN2, COMT, CASP6, HERC3, KIAA1958, IDH2, TNS3, NEDD9, PRSS57, PRKCH, NUP188, GLT8D1, TRIM28, KIAA0513, SLC25A42, CLIP4, IGF2R, SEC13, EARS2, KDM5B, PDIA4, GANAB, ALK, CBX7, NOMO1, CYP2E1, CHID1, P3H1, RASA3, TDP1, ZFP36, PXK, CENPU, CEP43, GNL3, XPOT, PAK1, ANAPC7, DHX33, STMN1, ARHGAP10, RIPOR2, SORD, SYCE2, SMAD3, FARSA, B4GALT1, DUSP1, HECA, EME1, ARHGEF3, ITGB1BP2, MSL3, RNF13, PA2G4, NBR1, RBFA, ANAPC5, SLC35B2, B3GLCT, RGS9BP, ZNF532, TMED7, PPIA, POMT2, ZCCHC2, INO80C, LSP1, TSR1, ELK3, GIMAP8, ARRDC2, GFI1, SH3TC1, KIAA1549, SLC43A2, TNFRSF1B, HYOU1, POLD2, LILRA1, GSAP, CDR2, SCCPDH, CDC42SE1, STK10, PIGV, EHBP1L1, PEBP1, ALKBH4, ADCY7, GIMAP7, ERLIN1, PPP2R5C, DNAJB11, CALU, LILRB3, CCT2, ILF3, SUMF2, UBFD1, WDR31, PRKRA, PDIA6, HTATIP2, PREX1, NRBP2, ORAI2, GNAS, KAT2B, IL10RA, DPY19L2, SH2B3, LPP, GCSH, PLCL2, FGD2, IQSEC1, CDK4, SPN, MROH8, THEMIS2, PKP4, APOL3, CAST, RASSF5, RAB44, NUAK2, UQCC6, MCM7, ARAP1, ZNF3, FNDC3B, PSPN, ANKRD13A, TCTN2, FNTB, RAB5B, KNOP1, DNAAF5, CARMIL1, GLG1, ELAVL1, UBAP2, DEPDC7, ZSCAN21, CAMK2D, RCN1, CHIC1, ZC3HC1, SEPHS1, ZNF629, CYTH4, H2AZ2, TUT7, NOP56, PPARD, RHOBTB3, GPT2, ARHGAP27, STIM2, RUBCN, EHMT2, TFEB, PLTP, NADK2, YBX1, TMOD2, MRPS22, LRWD1, HSP90B1, EEF2K, DNM1, PIK3R5, ACBD6, CLN6, ANKRD27, VAV1, FGR, SLC22A16, PECAM1, TLR6, PCCB, TP53BP1, CDK14, TAP2, NOTCH2, SP100, ALDH18A1, IRAK1BP1, ESYT1, FNIP2, INPP4A, LMBRD1, HCLS1, BDH1, VAT1, ARHGAP30, ELP6, KCNQ5, MALT1, RNF145, PLIN3, LAPTM5, PDIA3, UXS1, INTS14, GIMAP1, KIF1B, TM7SF3

Column: 12920_2024_1876_MOESM10_ESM.xlsx-drugCor-Gene
Genes (5): CD4, CALR, TNF, PIK3CA, CXCR3
